Paper: PMC3711003
Source: Rummagene, which extracts columns of genes from supplementary tables. Genes are given as human symbols even where the study used another organism, and not in the table's order.

Column: cgr-0126-0227.pdf-4-Genes_ESTs
Genes (11): FAM120B, SMOC2, KIF25, FRMD1, WDR27, DACT2, THBS2, PHF10, AFDN, DYNLT2, DLL1

Column: cgr-0126-0227.nxml--Genes_ESTs
Caption: or normal cell lines, we performed RT-PCR using total RNAs. Data presented in table **1**  Expression analysis of different genes from the 6q27 region (between MLLT4 and TBP) in normal (HS74) and preimmortal (SV.RNS/HF) cell linesMLLT4C6orf54KIF25FRMD1DACT2SMOC2THBS2WDR27PHF10TCTE3OLLIFAM120B
Genes (10): KIF25, FAM120B, FRMD1, WDR27, THBS2, SMOC2, DYNLT2, PHF10, DACT2, AFDN
